Gene lists read by software from the paper's tables and supplementary files (Rummagene). Names were converted to human gene symbols, whatever the organism studied; row order is not kept.

Genes (7): IFNAR1 NCKAP1L PRF1 RAB27A RHOG STAT1 STX11
Column: 10875_2025_1870_MOESM1_ESM.docx-0-Hyperinflammatory_syndrome-_associated_gene

Genes (8): AP3B1 CDC42 IFNAR2 LYST NLRC4 STAT2 STXBP2 UNC13D
Column: 10875_2025_1870_MOESM1_ESM.docx-0-Reference

Paper: PMC11897064
